Paper: PMC7779738
Gene lists read by software from the paper's tables and supplementary files (Rummagene). Names were converted to human gene symbols, whatever the organism studied; row order is not kept.

Column: v1.xml-Table_3-Unnamed_0
Genes (11): C5, C3, SUPT20H, C4A, C7, C9, C12orf57, C6, C2, BBS9, PLAC8
